Paper: PMC7362467
Source: Rummagene, which extracts columns of genes from supplementary tables. Genes are given as human symbols even where the study used another organism, and not in the table's order.

Column: 13020_2020_352_MOESM1_ESM.docx-3-Sample; 13020_2020_Article_352.nxml--ID; 13020_2020_Article_352.nxml--Unnamed_0
Caption: In addition, fifteen compounds were identified by comparison with the chemical standards (Additional file **1**)  Additional file 1: Fig. S1. Chromatographic fingerprinting of commercial rhubarb samples (Black line: Standard solution; Purple line: Sample solution), Fig. S2. HPLC chromatography of 28 batches of commercial rhubarb. “R” indicates the standard chromatography creating by Similarity Evaluation System for Chromatographic Fingerprint of TCM (version 2004)., Table S1. The content of identified compounds of commercial rhubarb samples, Table S2. The retention time of common peaks of commercial rhubarb samples, Table S3. The peak area of common peaks of commercial rhubarb samples, Table S4. The value of four DL properties of the 28 commercial rhubarb samples, Table S5. The correlation coefficient between DL properties and chemical compounds, Table S6. The value of DL properties and chemical components of the 118 wild rhubarb samples
Genes (16): RPS24, RPS20, RPS27, RPS16, RPS23, RPS25, RPS18, RPS13, RPS15, RPS26, RPS21, RPS17, PSMD1, RPS5, RPS19, RPS28
